Source: Rummagene, which extracts columns of genes from supplementary tables. Genes are given as human symbols even where the study used another organism, and not in the table's order.

Genes (6): COL4A1, AXL, FN1, CD44, CDH1, S100A4
Column: supp_mcs.a003566_Supplemental_Figures_Tables.docx-0-Gene_symbol
Caption: Supplemental Material

Genes (10): LATS1, OPCML, DNAI7, GATA3, MECOM, CABLES1, LATS2, GLI1, ANAPC1, EPHA3
Column: MCS003566Lun.nxml--Gene
Caption: Four and eight known protein-coding cancer-relevant mutations were identified in T1 and T2, respectively (**Table 1**)  Known cancer-relevant mutations (in tumor-suppressor genes and proto-oncogenes) detected in the tumor samples harvested prechemotherapy (T1) and postchemotherapy (T2)LATS2LATS1MECOMOPCMLGATA3aEPHA3GLI1CABLES1CASC1ANAPC1

Paper: PMC6549577
